Paper: PMC8765667 (part 1 of 7)
Gene lists read by software from the paper's tables and supplementary files (Rummagene). Names were converted to human gene symbols, whatever the organism studied; row order is not kept.

Column: pbio.3001065.s013.xlsx-DEG_Summary-Upregulated_DEGs_Q_0_05
Caption: < 0.05 expression for each paired experimental condition analyzed (Fig 5A and 5B and **S6 Data**)  Comparative DEG analysis of RNA-Seq data derived from Mck-treated or SCV2-infected respiratory tissues at 37 and 40°C derived from S1, S3, S4, and S5 data analysis.DEG, differentially expressed gene; Mck, mock; RNA-Seq, RNA sequencing; SCV2, SARS-CoV-2.(XLSX)  Click here for additional data file
Genes (806): ABCE1, ABL2, ACHE, ACSBG2, ACSL1, ACTN2, ADAM8, ADAR, ADM5, AEBP2, AEN, AFF4, AGO2, AHCTF1, AIM2, AKAP9, AMOT, AMOTL2, ANGPT2, ANKLE2, ANKRD1, ANKRD12, ANKRD33B, AOC3, APOA1, APOBEC3A, APOBEC3B, APOBEC3F, APOBEC3G, APOL1, APOL2, APOL6, ARAP2, ARFGEF2, ARG2, ARHGAP21, ARHGAP9, ARHGEF38, ARID4B, ARIH1, ARL5B, ARRDC3, ATAD2B, ATF3, ATF7IP, ATOSA, ATP2B3, AVIL, AZI2, B3GALNT2, BACH2, BATF, BATF2, BAZ1A, BAZ2B, BBC3, BCL2, BCLAF1, BDKRB2, BHLHE41, BLNK, BLZF1, BMAL2, BMPR2, BRAF, BRCA2, BRIP1, BRIX1, BTC, BTG1, BTLA, C11orf96, C17orf67, C1GALT1, C21orf91, C2CD4B, C6orf62, C9, CABP5, CACNA1I, CALCRL, CAMSAP2, CASP1, CASP8, CASS4, CBARP, CBLB, CCAR1, CCDC116, CCDC117, CCDC194, CCDC66, CCDC68, CCDC93, CCNC, CCNJ, CCNL1, CCNT2, CCNYL1, CCR1, CD274, CD2AP, CD38, CD55, CD83, CDC14A, CDK17, CDKAL1, CDKL5, CEMIP2, CEP350, CGAS, CHD1, CHD2, CHD7, CHD9, CHMP2B, CIART, CLIP1, CLK1, CLK4, CMPK2, CMTR1, CNKSR3, CNST, COL24A1, COL6A3, COMMD2, COPS2, CPEB2, CPEB3, CPEB4, CREB5, CREBBP, CREBRF, CRNKL1, CSF1, CSF3, CSRNP1, CTDSPL2, CUL4B, CWC22, CXCL10, CXCL11, CXCL2, CXCL3, CXCL9, CYLD, DAAM1, DCLRE1C, DCP1A, DDIT3, DDX60, DDX60L, DENND1B, DENND4A, DENND5A, DENND5B, DHX36, DHX58, DLX2, DNAH14, DNAH17, DNAJB4, DNAJC25, DOCK4, DTX3L, DUOX2, DUOXA2, DUSP1, DUSP10, DUSP4, DYRK1A, DYRK2, E2F3, EDN1, EEA1, EGR1, EHD4, EIF2AK2, EIF2AK3, EIF4A1, ELF1, EMSY, ENDOD1, ENO3, EPC1, EPC2, EPSTI1, ERCC6L2, ERVH48-1, ESCO1, ESF1, ESRRG, ETV7, EVI5, EXOC3L1, FAF2, FAM111A, FAM133B, FAM193A, FANCA, FAP, FBN2, FBXO38, FBXO39, FBXW7, FERMT3, FGD2, FGF13, FLCN, FMR1, FNBP1, FNDC3A, FNDC3B, FNIP1, FNIP2, FNTA, FOSL1, FOXJ3, FOXO1, FOXP1, FRMD3, FRS2, FRYL, FYTTD1, GABPB1, GADD45B, GAL3ST1, GARIN4, GAS2L3, GBP1, GBP4, GBP5, GCA, GCM1, GCNA, GCNT4, GDF15, GLP2R, GMNC, GMPR, GNA13, GNB4, GORAB, GPATCH2, GPBP1, GRHL3, GRIN3A, GRIP2, GSDMB, GSK3B, GTF2A1, GTF3C4, GTPBP2, GULP1, H1-4, H2AC13, H2BC15, H2BC21, H2BC6, H2BC8, H3-3B, H3C10, H3C12, H3C6, H4C8, HAPSTR1, HDAC9, HDX, HELQ, HELZ2, HERC5, HERC6, HES1, HESX1, HIVEP1, HIVEP2, HLF, HNRNPA3, HS3ST2, HSH2D, HSP90B1, HSPA14, HSPA4L, HSPA5, HSPA6, HTR2B, HYCC2, ICAM1, ICAM2, IDO1, IFI16, IFI27, IFI35, IFI44, IFI44L, IFI6, IFIH1, IFIT1, IFIT2, IFIT3, IFIT5, IFITM1, IFITM3, IFNB1, IFNL1, IFNL2, IFNL3, IKZF3, IL10RA, IL18RAP, IL32, IL4I1, IL6, IL6ST, ING3, INO80, INTS6, IPCEF1, IRAK2, IRF1, IRF5, ISG15, ISG20, ITGAM, ITGB8, ITLN2, ITPR1, ITSN2, JAK2, JAML, JMJD1C, JUN, KAT6A, KCNN1, KDM6B, KIF27, KITLG, KLF10, KLF12, KLF6, KLHDC7B, KMO, KMT2E, KRABD5, LAMA2, LAMP3, LAP3, LARP4, LATS1, LATS2, LCAT, LCOR, LCP2, LEMD3, LGALS9, LIFR, LNPEP, LNX1, LONRF3, LRIF1, LRRC3, LRRC37B, LSMEM1, LSMEM2, LTBP1, LTV1, LYST, MACC1, MAFF, MAGI1, MAGOHB, MAML2, MAP3K1, MAP3K13, MAP3K14, MAP3K4, MAP4K3, MARCKS, MASTL, MB21D2, MCTP2, MCUB, MDM2, MED13, MERTK, MICAL2, MIDEAS, MIER1, MINDY2, MKLN1, MLKL, MMP13, MMP25, MORC3, MRC1, MT-ATP8, MT-ND3, MT2A, MTUS1, MX1, MX2, MYCBP2, MYD88, MYH3, MYO16, MYOZ3, MYRFL, N4BP1, NAA15, NAA16, NAMPT, NAV2, NBPF10, NCF1, NEDD4, NEDD4L, NEDD9, NEXN, NFAT5, NFIL3, NFKB1, NFKB2, NFKBIA, NFKBIE, NFKBIZ, NHLH1, NID1, NIPBL, NLRC5, NMI, NOCT, NOL8, NOP58, NPFFR2, NPHS1, NR1D1, NR1D2, NR3C1, NR4A3, NR5A1, NR6A1, NSRP1, NT5C3A, NUAK2, NUB1, NUFIP2, NUP153, NWD2, OAS1, OAS2, OAS3, OASL, ODC1, OGA, OOSP3, OPTN, OR2B6, OR52N4, OSM, OVOL1, PARP10, PARP12, PARP14, PARP8, PARP9, PATL1, PATL2, PAXBP1, PCDH17, PCF11, PCGF5, PDCD1LG2, PDE10A, PDE4D, PDLIM3, PDP1, PER1, PER2, PER3, PHACTR4, PHC3, PHF11, PHF20, PHIP, PHLPP1, PHLPP2, PI4K2B, PIGA, PIK3AP1, PIP4K2A, PIP5K1A, PKN2, PLA2G4C, PLAAT2, PLAU, PLAUR, PLEKHG2, PLK2, PLSCR1, PMAIP1, PML, PNPT1, PNRC1, POU2F2, PPIG, PPIL4, PPM1D, PPM1J, PPM1K, PPP1R12A, PPP1R15A, PPP1R15B, PPP2R2A, PPP4R1, PPP4R2, PPP4R3A, PPP4R3B, PRICKLE1, PRKCH, PRPH, PSD3, PTBP2, PTCH1, PTGS2, PYGM, QKI, RAB21, RAB30, RABEP1, RABGAP1L, RANBP2, RAPGEF2, RASEF, RASGEF1B, RASGRF1, RASGRP3, RASSF10, RBBP6, RBM11, RBM25, RBM26, RBM27, RBM39, RBM48, RBMS1, RBMXL1, RC3H1, REL, RELB, RELN, RESF1, REV1, REV3L, RGS1, RICTOR, RIF1, RIGI, RIOK3, RIPK2, RIT1, RLF, RLIM, RND3, RNF103, RNF111, RNF144B, RNF213, RORA, RORB, RPF2, RSAD2, RSBN1L, RSF1, RSRC2, RTP4, RUFY4, SAMD4A, SAMD9, SAMD9L, SAMTOR, SCAF8, SCLT1, SCO2, SEC24A, SEMA3A, SENP1, SENP6, SEPTIN4, SERTAD2, SETD2, SETX, SH2B3, SHD, SHFL, SIRPB2, SIRT1, SKIL, SLC15A3, SLC19A2, SLC22A1, SLC25A13, SLC25A28, SLC25A51, SLC26A7, SLC3A2, SLC8A2, SLCO5A1, SLFN12, SLFN5, SLK, SMAD1, SMC4, SMCHD1, SMCO2, SMIM18, SMIM31, SNIP1, SNX16, SOCS1, SOX4, SOX6, SP100, SP110, SP140, SP140L, SP4, SPAG9, SPATS2L, SPDYA, SPIRE1, SPRED1, SPRED2, SQSTM1, SRFBP1, SRGAP1, SRSF1, SRSF3, SSTR2, STAG1, STARD5, STAT1, STAT2, STK17B, STX11, STX19, SUCO, SUZ12, SYNJ1, TAB3, TAF1D, TAF4B, TAGAP, TBC1D15, TBC1D22B, TBK1, TCERG1, TCF7L2, TCIM, TDRD7, TENT4B, TENT5A, TESC, TET2, TET3, TEX29, TFRC, TG, TGS1, THBS1, THEMIS2, THSD7A, TIAM2, TICAM1, TIPARP, TLE4, TLK1, TLK2, TLR10, TLR3, TMEM119, TMEM140, TMEM156, TMEM171, TMEM269, TMEM62, TMEM88, TNFAIP2, TNFAIP3, TNFAIP6, TNFRSF10D, TNFRSF9, TNFSF10, TNFSF13B, TOPORS, TOR1B, TRA2A, TRA2B, TRANK1, TRIM14, TRIM21, TRIM22, TRIM25, TRIM36, TRIM38, TRIM5, TRIML2, TRIP11, TRIP12, TRPS1, TSC22D2, TTC36, TUBB3, TUT7, TXK, TYMP, TYW5, UBA2, UBA6, UBASH3A, UBE2L6, UBLCP1, UBQLNL, UBR5, UCP3, UGCG, USP15, USP18, USP25, USP31, USP42, USP47, USP6NL, USP7, USP9X, USPL1, UTP15, UTRN, UVRAG, VCPIP1, WAC, WAPL, WARS1, WASHC4, WDFY1, WDFY4, WDR33, WDR43, WEE1, WFIKKN1, WNK4, WTAP, WWC2, XAF1, XPO1, XPO6, XRN1, ZBP1, ZBTB10, ZBTB11, ZBTB2, ZBTB20, ZBTB21, ZBTB33, ZBTB38, ZBTB43, ZC3H12C, ZC3H13, ZC3H4, ZC3H7A, ZC3HAV1, ZCCHC2, ZCCHC8, ZNF14, ZNF140, ZNF184, ZNF267, ZNF274, ZNF292, ZNF317, ZNF385C, ZNF433, ZNF439, ZNF44, ZNF441, ZNF442, ZNF460, ZNF462, ZNF473, ZNF507, ZNF532, ZNF543, ZNF596, ZNF608, ZNF627, ZNF639, ZNF644, ZNF654, ZNF766, ZNF816, ZNF888, ZNF92, ZNFX1, ZNHIT6, ZSWIM6

Column: pbio.3001065.s013.xlsx-DEG_Summary-Unnamed_1; pbio.3001065.s016.xlsx-Figure_S4-Fig_S4C
Genes (646): AADAC, AASDH, AASS, ABHD3, ABHD6, ABI2, ACER2, ACRBP, ACSBG2, ACSL6, ACTR6, ADAP2, ADCY10, ADGRF3, AFDN, AGMAT, AGR2, AGR3, AHSA1, AMPD3, ANKRD24, ANKRD26, AOC2, AOC3, AP3M1, AP3M2, APTX, AQP6, ARHGAP21, ARHGAP5, ARMCX2, ARMCX5-GPRASP2, ARRDC3, ATP2C1, ATR, AVIL, B3GNT4, BAG2, BAG3, BANF1, BANP, BAZ2B, BCCIP, BCO2, BIRC2, BMI1, BMPR2, BTBD8, BTLA, BTRC, C11orf65, C19orf38, C2orf42, C2orf66, CACYBP, CALR, CAP2, CAPN7, CASP8, CASS4, CATSPERE, CBFB, CBLB, CCDC117, CCDC194, CCNA2, CCP110, CCT3, CCT4, CCT5, CCT6A, CDHR2, CEBPZ, CEL, CEP126, CEP162, CEP44, CEPT1, CERT1, CETN3, CFAP263, CFAP96, CGAS, CGGBP1, CKS2, CLASP1, CLASP2, CLDN12, CLDN15, CLEC18B, CLK3, COBL, COL25A1, COMP, CRB1, CREG1, CRELD1, CRISPLD1, CRY1, CRYZL1, CSNK1A1, CTDSP2, CTU1, CXCL10, DAAM1, DCAF4L1, DCUN1D1, DDX6, DDX60L, DEDD2, DENND4A, DERL2, DFFA, DGKH, DHX34, DIPK1A, DNAJA1, DNAJA4, DNAJB1, DNAJB4, DNAJB9, DNASE1, DNASE1L2, DOK2, DONSON, DROSHA, DSE, DYNLL2, DYNLRB2, DYRK2, E2F5, ECT2L, EED, EFCAB13, EFCAB7, EFNA5, EID3, EIF2AK2, EIF4A2, EMSY, ENDOD1, EPN2, EPS15, EPS8, EPSTI1, ERG28, ERP44, ESAM, ETNK1, EVC2, EVI5, EXPH5, FAIM2, FANCL, FBXO39, FCN3, FERMT3, FERRY3, FGF18, FGFR1OP2, FHIP1B, FKBP3, FKBP4, FLACC1, FNBP1, FNBP1L, FNDC3A, FOCAD, FOXP1, FRA10AC1, FTCD, FUT8, FXR1, GABPA, GABPB2, GAL3ST1, GCC2, GCNA, GCNT4, GFM2, GIN1, GKAP1, GLS, GNAQ, GNB3, GNG5B, GOLGA4, GOLGA6L4, GOPC, GPBP1, GPR162, GPR180, GPX8, GRIK5, GTF3C3, H2AC11, H2AC13, H2AC6, H2AC8, H2BC12, H2BC15, H2BC21, H2BC4, H2BC5, H2BC6, H2BC7, H2BC8, H2BC9, H3C10, H3C6, H3C8, H4C4, H4C8, HEATR6, HEMK1, HERC4, HERC5, HGFAC, HHATL, HIBCH, HMGB2, HNRNPC, HNRNPH3, HOOK3, HP1BP3, HPRT1, HSBP1, HSF4, HSP90AA1, HSP90AB1, HSP90B1, HSPA4, HSPA4L, HSPA5, HSPA6, HSPA8, HSPD1, HSPE1, HSPH1, ICAM2, IFI44L, IFIT1, IFIT2, IFIT3, IFNL1, IGIP, IL11, IL12A, IL16, INTS6, INTS8, INTU, IRF7, ISCA1, ISG15, ITGA10, ITGB3, JMY, JSRP1, KANSL1L, KAT2A, KCND1, KCNJ14, KCTD6, KIAA0753, KIAA1614, KIF27, KIF2C, KITLG, KLHL12, KLKB1, KLRD1, LARP4, LCA5L, LCLAT1, LEPR, LETM2, LIFR, LIPT1, LLPH, LMAN2L, LRIF1, LRRC15, LRRCC1, LRRIQ1, LSMEM1, LTBP1, LURAP1, LYRM1, LYRM7, MAGI3, MAK, MAMDC4, MANF, MAP1LC3B2, MAP3K12, MAP3K20, MAPK14, MARCKS, MBNL2, MCMDC2, MCU, MDN1, ME2, MEFV, METTL21A, METTL27, MFSD12, MGA, MIA3, MIB1, MIER1, MINDY2, MIOS, MIS12, MKLN1, MKNK2, MLEC, MMP13, MNS1, MPHOSPH6, MPHOSPH8, MPHOSPH9, MRPL1, MRPL18, MRPL33, MSANTD2, MSH4, MT-ATP8, MT-ND3, MT-ND6, MTERF1, MUC15, MX2, MYO7A, N4BP2L2, NAA15, NAA16, NAF1, NBL1, NCBP1, NDUFC2, NEB, NEK10, NEMF, NHLH1, NIBAN3, NKPD1, NMI, NMNAT2, NOL8, NOP58, NPC1L1, NPW, NSD3, NT5C2, NT5DC3, NUDT4, NUDT9, NUFIP2, OAS1, OAS2, OASL, OGA, OGFOD1, OGT, OIT3, OMA1, OR2B6, OR51E1, OTUD4, P2RX6, P4HA1, P4HA2, PAIP2B, PALMD, PALS1, PAN2, PAPOLA, PCBD1, PCF11, PCGF5, PCMTD1, PDIA2, PDIA6, PDS5A, PEX12, PGAP1, PGGHG, PGRMC2, PHAF1, PHF14, PHIP, PIGF, PIP, PKN2, PKNOX1, PKP4, PLD1, PLIN4, PLOD3, PLPBP, PLVAP, PMEPA1, POLG2, POLK, PPID, PPME1, PPP2R5E, PPP4R3B, PRDM6, PREPL, PRICKLE2, PRPF38A, PRPH, PRRG4, PSPN, PTGES3, PURA, PUS10, PXK, PXT1, QRICH2, RAB13, RAD51AP2, RAD52, RALGPS2, RANBP10, RANBP2, RASSF6, RB1CC1, RBBP5, RBBP6, RBM12B, RBM14, RBM15, RBM26, RBM27, RBM48, RC3H1, RCN3, RDH10, REDIC1, RESF1, RGS5, RGSL1, RMND5A, RNF112, RNF138, RNF169, RNFT1, ROCK1, RPAP2, RPF2, RPGR, RPRD2, RPS27L, RSKR, RUNX2, SAMD15, SATB2, SCO2, SCOC, SEC11C, SEC62, SERP1, SERPINH1, SERPINI2, SGMS2, SHROOM1, SIX5, SKIL, SLC10A6, SLC23A3, SLC30A1, SLC33A1, SLC39A10, SLC3A1, SLC43A2, SLC46A1, SLC5A3, SLF2, SLFNL1, SMAD6, SMC4, SMCHD1, SNAP23, SNRNP48, SNRPB2, SNX3, SORBS1, SPACA9, SPACDR, SPAG17, SPART, SPDYC, SPEF2, SPR, SPRED3, SPTLC2, SREK1, SRRM5, SRSF1, SRSF7, SSC5D, ST13, STAT6, STEAP4, STIP1, STX19, STX1B, SUGT1, SWT1, TAF1, TAF12, TBCK, TBL1XR1, TBX4, TCP1, TCP11L2, TENT4B, TFCP2, TG, TGFB2, THAP2, THAP9, THNSL1, TIGD7, TLR5, TM2D2, TMA7, TMC6, TMEM170A, TMEM87B, TMF1, TMOD4, TNFSF13B, TNNT2, TOB2, TOGARAM2, TOR1AIP1, TPPP, TRA2A, TRANK1, TRAPPC5, TRIM52, TRIML2, TRMT10A, TRMT112, TRMT13, TSPAN13, TSPYL4, TTC17, TTC21B, TTF1, TUBB1, TUBE1, TXLNG, TYMP, TYW5, U2SURP, UBAP1L, UBE2B, UBE2D1, UBE2D3, UBE2U, UBN2, UBQLNL, UBR2, USP45, UTP6, VASH2, VIRMA, WBP1, WDR35, WDR6, WDR87, WFDC11, WFIKKN1, WFS1, WHRN, WNK1, WWC3, XAF1, XPO1, YJEFN3, ZBED8L, ZBP1, ZBTB1, ZBTB11, ZBTB33, ZBTB41, ZC3H13, ZC3H15, ZC3H8, ZC3HAV1, ZCCHC2, ZDHHC17, ZFAND4, ZFP2, ZFYVE16, ZMYM1, ZNF117, ZNF143, ZNF160, ZNF165, ZNF189, ZNF195, ZNF233, ZNF28, ZNF280D, ZNF329, ZNF334, ZNF337, ZNF37A, ZNF385C, ZNF397, ZNF420, ZNF432, ZNF441, ZNF471, ZNF473, ZNF493, ZNF510, ZNF518A, ZNF525, ZNF569, ZNF583, ZNF610, ZNF616, ZNF630, ZNF638, ZNF681, ZNF737, ZNF749, ZNF761, ZNF766, ZNF799, ZNF808, ZNF816, ZNF841, ZNF844, ZNF845, ZNF879, ZNF91, ZSCAN26

Column: pbio.3001065.s013.xlsx-DEG_Summary-Unnamed_3
Genes (356): ABHD3, ABHD6, ACRBP, ADAP2, ADGRF3, AGMAT, AGR3, AHSA1, AIFM3, AJM1, ALB, AMPD3, ANKRD24, AOC2, AOC3, AP3M2, APTX, AQP6, ARHGDIG, ARMCX2, ATAD3C, ATP2C1, AUP1, AVIL, B3GNT4, BAG2, BAG3, BANP, BCO2, BTBD8, BTRC, C19orf38, C2orf42, CACYBP, CAP2, CAPN15, CASP9, CASS4, CATSPER3, CATSPERE, CCDC117, CCDC154, CCNA2, CCP110, CCT3, CCT4, CCT5, CCT6A, CDHR2, CEBPZ, CGAS, CGB7, CKS2, CLDN15, CLEC18B, CLK3, CNPY3, COMP, CREB3L1, CRELD1, CRY1, CTDSP2, CTU1, DEDD2, DFFA, DHX34, DNAJA1, DNAJB1, DNAJB4, DNASE1, DNASE1L2, DOK2, DONSON, DROSHA, DSE, DYRK2, ECT2L, EID3, EIF4A2, ENO2, EPN2, ERG28, ESAM, ESPNL, EVC2, EXPH5, FAIM2, FASTK, FBF1, FCN3, FERMT3, FGF17, FGFR1OP2, FHIP1B, FKBP4, FLACC1, FTCD, FUT8, FXR1, GAL3ST1, GCNA, GDI1, GGCX, GKAP1, GLS, GNB1L, GNB3, GPR162, GPR180, GPX8, GRIK5, GTF3C3, H2AC11, H2AC13, H2AC6, H2BC12, H2BC15, H2BC21, H2BC5, H2BC6, H2BC8, H2BC9, H3C10, H3C6, H3C8, H4C4, H4C8, HAPLN2, HEATR6, HEMK1, HERC4, HGFAC, HIBCH, HIGD2B, HNRNPC, HPRT1, HSF4, HSP90AA1, HSP90AB1, HSP90B1, HSPA4, HSPA4L, HSPA5, HSPA8, HSPD1, HSPE1, HSPH1, IL11, IL12A, INTS8, ITGA10, ITGA7, KANSL1L, KAT2A, KCND1, KCNJ14, KCTD6, KIAA1614, KIF2C, KLC2, KLHL12, LARS2, LMAN2L, LRP5, LRRC15, LRRC24, LSMEM1, LURAP1, LYG1, MAMDC4, MAP3K12, MAPK14, MCHR1, MDN1, MEFV, METRN, METTL21A, METTL27, MFSD12, MIB2, MID1IP1, MKNK2, MMP13, MPHOSPH8, MPP2, MRPL18, MSH4, MTCH1, N4BP3, NAA16, NADSYN1, NBL1, NCBP1, NEB, NEK10, NHLH1, NIBAN3, NKPD1, NMNAT2, NOL8, NPC1L1, NPTXR, NPW, NUDT4, NUDT9, NUMBL, OGA, OIT3, OMA1, OR2B6, P2RX6, P4HA1, P4HA2, PAN2, PAPOLA, PCBD1, PDIA2, PEX12, PGGHG, PHAF1, PKD1, PKNOX1, PKP4, PLA2G6, PLIN4, PLOD1, PLOD3, PLPBP, PLXNA3, PMEPA1, POLG2, POLK, PPDPF, PPID, PPME1, PRAM1, PRDM6, PSPN, PTGES3, PTOV1, PUS10, PWWP3A, PXT1, QRICH2, RAC3, RAD52, RANBP10, RASSF6, RBM14, RBM15, RBM48, RCC1, RCN3, RFX2, RGCC, RGS5, RNF112, RPAP1, SAMD15, SATB2, SCAMP4, SCO2, SDF2, SERPINH1, SERTAD1, SHROOM1, SIX5, SLC10A6, SLC16A13, SLC23A3, SLC26A6, SLC39A10, SLC46A1, SLC5A6, SLFNL1, SMAD6, SNX3, SORBS1, SPACA9, SPACDR, SPAG17, SPART, SPR, SPRED3, SRRM5, SRSF7, ST13, STAT6, STIP1, STX1B, STXBP1, SUGT1, SYVN1, TBCK, TBX4, TCAP, TCP1, TG, THAP2, THAP3, THAP9, THNSL1, TJAP1, TM2D2, TMC6, TMCO4, TMOD4, TNNT2, TOB2, TOGARAM2, TPPP, TRA2A, TRAF2, TRAPPC5, TRMT112, TSPYL4, TTC17, TUBB1, TUBE1, TYMP, UBAP1L, UBTF, USP21, VASH1, WBP1, WDR6, WDR87, WFDC11, WFIKKN1, WFS1, WHRN, WWC3, XKR8, XPO1, YJEFN3, ZC3H18, ZC3H8, ZGLP1, ZNF117, ZNF143, ZNF189, ZNF280D, ZNF329, ZNF337, ZNF341, ZNF385C, ZNF471, ZNF569, ZNF610, ZNF638, ZNF646, ZNF761, ZNF768, ZNF816, ZSCAN22, ZSCAN26

Column: pbio.3001065.s013.xlsx-DEG_Summary-Downregulated_DEGs_Q_0_05
Genes (651): ABCA2, ABCC10, ABCD4, ABHD14B, ABHD8, ABTB1, ACADVL, ACAP3, ACO1, ACSS1, ACTN1, ACTR1A, ACTR1B, ADCY6, ADGRG1, ADRM1, AGAP3, AGFG2, AHDC1, AK1, AKR1A1, ALDH16A1, ALG1, ALKBH5, ALPK3, ALS2CL, AMPD2, ANAPC11, ANAPC2, ANG, ANKK1, ANKRD13D, ANKRD52, ANKRD65, ANKRD9, ANKS3, ANKS6, ANO8, ANPEP, AP1G2, AP2A1, AP2M1, APEH, APRT, AQP3, ARAP1, ARF5, ARFGAP1, ARHGEF1, ARMC6, ARRB1, ARRDC1, ARVCF, ASB13, ASIC1, ASPSCR1, ATAD3A, ATG16L2, ATG4B, ATP13A1, ATP13A2, ATP6AP1, ATP6V1F, B3GNT9, BAD, BCAP31, BCKDK, BCL2L1, BICDL1, BICDL2, BLTP2, BMF, BPIFB1, BRAT1, BTBD2, C15orf62, CACNG4, CALCOCO1, CAMK2G, CAMSAP3, CAPN1, CAPN10, CAPN15, CARS2, CBX7, CCDC106, CCDC107, CCDC124, CCDC184, CCDC40, CCDC69, CCM2, CD14, CD164L2, CDAN1, CDC42BPG, CDIPT, CDK10, CDK9, CENPT, CEP250, CFAP73, CGN, CHPF2, CIAO2B, CIZ1, CLCN7, CLIC3, CLPP, COG8, COL9A2, COLGALT1, COMMD5, COMT, COPE, COPS6, CORO1B, COX14, CPAMD8, CPTP, CRIP2, CROCC, CSNK1A1L, CSNK1G2, CTBP1, CTSD, CTSH, CTXN1, CUL7, CUL9, CYB561A3, CYB5R1, CYB5R3, CYBA, CYP27A1, CYSRT1, DAG1, DAPK3, DBNDD1, DCTN1, DCTN2, DCTN3, DCTPP1, DDRGK1, DDX54, DEF8, DEGS2, DENND6B, DEXI, DGCR2, DGCR6L, DGKQ, DGKZ, DHX30, DLG4, DMBT1, DNAAF3, DNAAF5, DNAAF8, DNASE1L1, DNASE2, DNM2, DOK4, DOLK, DPEP2, DPP7, DUS1L, DVL1, DYNC2I2, E4F1, EHBP1L1, ELMO3, ELOB, ELP6, EMC10, EML2, EML3, ENDOG, ENGASE, EPN1, EPN3, EPS8L2, ESPN, ESRRA, EVA1B, EVPL, EXOSC4, FAAP100, FAM193B, FAM89B, FASN, FASTK, FBRSL1, FBXL15, FBXO2, FBXO44, FBXW9, FCGRT, FCSK, FHIP2B, FHOD1, FIBP, FKBP8, FLYWCH1, FOLR1, FOXO4, FPGS, FRAT1, GAA, GADD45GIP1, GALNT18, GAS2L1, GAS6, GCHFR, GET3, GFER, GGA1, GGT6, GGT7, GHDC, GIPC1, GIT1, GPAA1, GPR162, GPRC5C, GPS1, GPX1, GSN, GSS, GTF3C1, GTF3C5, GTPBP3, GUK1, GYS1, H3-3A, HACL2, HAGH, HAGHL, HCFC1R1, HDAC11, HDGFL2, HECTD3, HEXD, HGH1, HGS, HID1, HIP1R, HK1, HMG20B, HOOK2, HRAS, HSPB1, HTRA2, IDH3B, IDH3G, IDUA, IGFBP2, IGFBP7, IL17RC, ILK, INAVA, INPP5J, INPPL1, INTS1, INTS11, INTS5, IPO13, IQSEC1, IRF2BPL, ITGA3, JMJD8, JOSD2, JRK, KANK2, KAT2A, KAZN, KCNH3, KDM4B, KIAA2013, KIF1C, KLC2, KLC4, KLHL17, KLHL21, KLHL22, LAGE3, LAMB2, LASP1, LLGL2, LMAN2, LPIN3, LRP1, LRRC14, LTK, LYNX1, LYPD2, LYPLA2, LZTR1, LZTS3, MAGEF1, MAGIX, MAN1B1, MAN2B1, MAN2C1, MAP2K2, MAP3K3, MAP4K2, MAPK3, MAPK8IP3, MAPKBP1, MAST3, MBD3, MCOLN1, MCRS1, MED16, MED24, MEGF8, METTL25B, METTL26, MIB2, MICALL2, MIF4GD, MIGA2, MINK1, MLST8, MMS19, MOGS, MOSPD3, MPG, MROH1, MRPL14, MRPL28, MRPL34, MRPL41, MRPL55, MRPS26, MRPS34, MSLN, MTA1, MTG1, MUC1, MUS81, MXD4, MYH14, MYORG, NAA38, NAA40, NBEAL2, NCF2, NCKAP5L, NCLN, NDUFB10, NDUFB7, NDUFS7, NDUFS8, NECAB3, NEIL1, NELFB, NHERF2, NHLRC4, NHSL3, NIBAN2, NLRX1, NME3, NOL6, NOXA1, NOXO1, NPM2, NPRL2, NR2F6, NT5DC2, NTHL1, NUBP2, NUDT16L1, NYAP1, OAZ1, OMP, OPLAH, OSBPL7, OTUB1, OXTR, P4HTM, PACS2, PAFAH1B3, PARD6A, PBXIP1, PC, PCDH1, PCIF1, PDE4A, PDK2, PGAP6, PGLS, PGP, PGS1, PHB1, PHETA1, PIDD1, PIGQ, PIGR, PIH1D1, PINK1, PKD1, PKM, PLCD1, PLD3, PLEKHJ1, PLIN3, PLOD1, PLPP1, PLXND1, PMM1, PMVK, PNKD, PNKP, PNPLA2, PNPLA6, POLD1, POLR3H, POLRMT, POMGNT2, POMT1, POR, PPP1R12C, PPP1R16B, PPP6R1, PPP6R2, PRADC1, PRDX2, PRR12, PRR36, PRRG2, PRRT3, PRSS36, PSCA, PSD, PSKH1, PSMB5, PTK7, PTOV1, PTPN23, PTRHD1, PWWP3A, RAB11B, RAB11FIP5, RAB1B, RAB26, RABEP2, RABL6, RAMP1, RAVER1, REEP4, RETREG2, RETSAT, REX1BD, RHOT2, RHPN1, RILPL2, RNF123, RNF166, RNF167, RNF215, RNF26, RNPEPL1, RPS19BP1, RPUSD1, RSAD1, SACK1E, SBF1, SCAMP2, SCAND1, SCAP, SCGB3A1, SCNN1A, SCRN2, SEMA4C, SEMA4G, SERF2, SERINC2, SERPINA3, SFXN3, SFXN5, SGSM2, SH2B1, SH3BP5L, SH3GLB2, SHARPIN, SHKBP1, SIGIRR, SIPA1, SLC12A9, SLC16A12, SLC16A13, SLC22A23, SLC25A10, SLC25A11, SLC27A1, SLC27A4, SLC29A2, SLC33A2, SLC35B2, SLC38A10, SLC39A13, SLC44A2, SLC4A11, SLC4A2, SLC50A1, SLC66A2, SLC6A9, SLC75A1, SLC7A4, SNX33, SPHK2, SPINT2, SPIRE2, SPPL2B, SPR, SPRYD3, SPSB3, SRF, SSH3, SSNA1, ST6GALNAC4, STK11, STK11IP, STK16, STK25, STK36, STUB1, STX10, SUFU, SUMF1, SUN2, SUSD2, SYTL1, TAB1, TAF1C, TAF6, TAF6L, TBC1D10B, TBC1D16, TBC1D2B, TBL3, TCTA, TECPR1, TECR, TELO2, TENT5B, TEPSIN, TEX264, THAP11, THAP4, THEM6, THOP1, THRA, TKFC, TLE5, TMC6, TMCC2, TMCO4, TMCO6, TMEM115, TMEM120A, TMEM125, TMEM129, TMEM134, TMEM143, TMEM147, TMEM150A, TMEM160, TMEM161A, TMEM179B, TMEM190, TMEM214, TMEM250, TMEM9, TNNT3, TOGARAM2, TOM1, TOP3B, TOR2A, TPD52L1, TPRA1, TRAF7, TRAP1, TRIM3, TRIOBP, TRMT2A, TRPV4, TSC2, TSC22D3, TSC22D4, TSLIG3C, TSPO, TSR3, TST, TTYH3, TUBGCP2, TUBGCP6, TUFM, TXNRD2, UBTD1, UBXN6, UCKL1, ULK1, UNC45A, UQCC3, UQCRC1, USF2, VAMP8, VASP, VAT1, VEGFB, VILL, VIM, VMO1, VOPP1, VPS16, VPS51, VSIG2, VSTM2L, VWA1, WDR13, WDR83, WFDC2, WIPI2, WNT9A, XAB2, YIF1A, YIF1B, YIPF2, YIPF3, YPEL3, ZBTB45, ZDHHC12, ZDHHC8, ZER1, ZFAND2B, ZFTRAF1, ZFYVE19, ZFYVE28, ZMYM3, ZNF205, ZNF358, ZNF444, ZNF692, ZNF703, ZNF76, ZNF768, ZNHIT2, ZNRD2

Column: pbio.3001065.s013.xlsx-DEG_Summary-Unnamed_6; pbio.3001065.s016.xlsx-Figure_S4-Fig_S4C_1
Genes (808): AACS, ABCA12, ABHD14B, ABLIM2, ACADL, ACAP3, ACAT2, ACOT2, ACSF2, ACTG2, ACTR1B, ADGRB2, ADH7, ADK, ADRM1, AFAP1L1, AGFG2, AHDC1, AKAP17A, AKAP8L, AKR1A1, AKR1C1, AKR7L, ALAS1, ALDH16A1, ALDH3A1, ALDH3B2, ALG1, ALKBH3, ALKBH7, AMPD2, ANKK1, ANKRD65, ANXA8, AP1B1, AP1S1, AP5S1, APEH, APEX1, APRT, AQP3, ARC, ARF5, ARFGAP1, ARFRP1, ARHGAP33, ARHGEF16, ARHGEF37, ARHGEF39, ARK2C, ARMC6, ARMCX4, ARRDC1, ARVCF, ASB9, ASIC1, ASL, ASMTL, ASPG, ASPM, ASPSCR1, ATAD5, ATG4D, ATP2A3, ATP5F1A, ATP5F1D, ATP5PO, ATP6V0E2, AURKA, AURKB, AVPI1, B3GNT2, B4GALT2, BAD, BAG1, BAP1, BBLN, BCL7B, BDNF, BICDL1, BIRC5, BLACAT1, BORCS8, BPI, BPIFB1, BPNT2, BTG2, BTNL8, BUB1B, C11orf16, C15orf62, C16orf86, C1orf210, C1orf74, C4orf54, C9orf50, CA13, CA14, CALML5, CAMK2G, CAPG, CAPN1, CAPNS1, CARD19, CAVIN2, CBX4, CBX8, CC2D1B, CCDC106, CCDC150, CCDC159, CCDC80, CCDC9B, CCN1, CCN2, CCNB2, CCNE1, CCNH, CCNP, CCT6B, CD14, CD164L2, CD177, CD320, CD6, CDC25A, CDC42BPG, CDCA3, CDK9, CENPO, CEP55, CES2, CES3, CFAP410, CFAP73, CHCHD6, CHMP6, CHPF2, CHRNA9, CHST12, CHTF18, CIP2A, CIT, CLCN6, CLDN1, CLDN22, CLDN3, CLEC7A, CLIP4, CLYBL, CNFN, CNGA3, CNIH2, CNTN5, CNTROB, COL9A2, COMMD4, COMMD9, COMT, COMTD1, COPE, CREBZF, CROCC, CRYBG2, CTNNBIP1, CTSD, CX3CL1, CYB561A3, CYB5R1, CYBA, CYC1, CYP27A1, CYP2W1, CYP4F12, CYP4F3, D2HGDH, DAGLA, DBNDD1, DCAF16, DCPS, DCTN2, DCTN3, DDB2, DDHD2, DDX54, DEGS2, DELE1, DENND3, DEPDC1B, DEPDC5, DGCR6L, DHCR7, DIAPH3, DMBT1, DNAJB12, DNAJC17, DNAJC4, DNASE1L3, DNASE2, DRC3, DUS1L, DUSP2, DUSP5, DYNLT4, E2F1, E2F7, EBP, ECM2, EDN2, EEF2, EFHC2, EGR2, EGR3, EIF4EBP1, EIF6, ELF3, ELMO3, ELP6, ENO1, ENOX1, EOGT, EOLA2, EPN3, EPPIN, ERCC1, ERICH6, ERMAP, ERRFI1, ESPL1, ESPN, ESRRA, ETNK2, EVA1B, EVPL, EXD3, EXO1, EXOC3, EXOSC4, FAAP100, FADS1, FADS2, FAHD2A, FAM107A, FAM117A, FAM216A, FANCI, FARSA, FASN, FASTKD4, FBRSL1, FBXL15, FBXO2, FBXO4, FBXO44, FBXW5, FBXW9, FCHO1, FDPS, FEN1, FGFRL1, FIBP, FIS1, FLYWCH1, FOLR1, FOXJ1, FOXRED1, FPGS, FPGT-TNNI3K, FRMD8, FUCA2, FUOM, FUT3, FUT6, FZD10, G6PC3, G6PD, GALM, GALNT12, GALNT18, GAPDH, GCHFR, GDPD2, GEM, GGT6, GGT7, GHDC, GHRL, GINS4, GIPC1, GIPR, GJB5, GLB1, GLYCTK, GMPPB, GPER1, GPS1, GPX2, GRK6, GRTP1, GSN, GSS, GTF3C2, GTPBP3, GTSE1, H1-0, H3-3A, HACL2, HCFC1R1, HDAC3, HELLS, HIF1A, HIF3A, HJURP, HK1, HLF, HMCN2, HMGA1, HOOK2, HROB, HTR3D, HYAL2, IDH3G, IER2, IFT27, IGF2BP3, IGSF10, IL17RE, IL22RA1, INAVA, INCENP, IQGAP3, IRF2BPL, IRS2, ISOC2, ITGAL, ITPRIP, JAKMIP3, JMJD8, JUNB, KANSL3, KCNK5, KDM8, KIF18B, KIF20A, KIF22, KIF23, KIFC3, KLHDC8A, KLHL21, KLK5, L3HYPDH, LANCL2, LAPTM5, LARP6, LBH, LCK, LIMK2, LIPC, LMF1, LMO2, LMOD1, LPCAT3, LRCH4, LRRC36, LRRC39, LRRC8E, LYNX1, LYPD3, LZTS3, MAFG, MAGED1, MAGEF1, MAL, MAN2B1, MAN2C1, MAP2K6, MAP3K8, MAPK3, MAPK8IP3, MARCHF9, MBD6, MCF2L2, MCM2, MCM4, MCM5, MCRS1, MDH2, MECR, METTL25, MFSD1, MFSD2A, MFSD2B, MGAT3, MIF4GD, MKI67, MLST8, MMP24OS, MMS19, MPG, MPPED1, MROH1, MRPL14, MRPL37, MRPL55, MRPS34, MSLN, MT-CO1, MT-CO3, MTA1, MTA3, MTFR2, MTHFD1, MUC1, MVD, MVK, MYL6B, MYO15B, MYOT, MZT2B, NAA40, NAGLU, NAT2, NBEAL2, NCAPG2, NCAPH, NDUFA11, NDUFB10, NDUFB7, NDUFB8, NDUFS7, NDUFS8, NDUFV1, NEK8, NEURL2, NHP2, NIPSNAP2, NLRX1, NMB, NME4, NOL6, NOP53, NOXA1, NOXO1, NPAS1, NPBWR1, NPEPL1, NPM2, NR2E3, NR4A1, NRBP2, NRSN2, NSMCE2, NSMCE4A, NT5C, NUAK2, NUDT1, NUDT22, NUDT3, NUP93, OBSL1, OPLAH, OSBPL7, OSGIN1, OXA1L, OXGR1, P2RX4, PABPC3, PACSIN3, PAFAH1B3, PANX2, PARP3, PBK, PC, PCBD2, PCCB, PCED1B, PCIF1, PCSK1N, PCSK7, PDE6A, PDHB, PDIA5, PDK1, PEMT, PER3, PEX10, PEX14, PFKFB2, PGAM1, PGAP3, PGAP6, PGD, PGLS, PGP, PGPEP1, PHB2, PHEX, PHF7, PHOSPHO1, PI3, PICK1, PIF1, PIGL, PIH1D1, PIK3IP1, PIM1, PIMREG, PINK1, PIP5KL1, PIR, PKM, PLA2G3, PLB1, PLCD1, PLD2, PLD3, PLEKHD1, PLEKHJ1, PLTP, PLXNB3, PMEL, PMF1, PMVK, PNKD, PNKP, PNPLA3, POGLUT3, POLE2, POLL, POLQ, POLR3H, POMGNT2, POR, POU2AF3, POU6F1, PPP1CA, PPP1R16B, PPP1R26, PPP1R7, PPP6R2, PRDM15, PRDX2, PRKRIP1, PRR11, PRR22, PRR36, PRR5L, PRRT3, PSD4, PSMB5, PSMC3, PTDSS1, PTGES2, PTPRQ, PTRHD1, PTTG1, PYCARD, QARS1, QPCTL, QPRT, R3HDM4, RAB26, RAB34, RABAC1, RABEP2, RACK1, RAD51, RAD51D, RAET1G, RALGDS, RAMP1, RANGRF, RASAL3, RASD1, RASSF1, RASSF4, RBM3, RBM42, RDH12, REEP2, REN, RFC3, RHBDD2, RHBDD3, RHOT2, RHOV, RIPK4, RND2, RNF126, RNF220, RPL13, RPL13A, RPL15, RPL28, RPL3, RPL41, RPL7A, RPLP1, RPLP2, RPS2, RPS6KB2, RPS6KL1, RPSA, RRM1, RRM2, RSPH9, S100A13, S100A4, S100A6, S1PR4, SACK1E, SAT1, SBF1, SCART1, SCGB2B2, SCN4B, SCNN1A, SCRN2, SDC4, SDR39U1, SELENOO, SEMA4C, SEMA4G, SGF29, SGSM2, SH3GLB2, SHISA8, SHMT2, SLA2, SLC10A1, SLC16A11, SLC18B1, SLC20A2, SLC23A1, SLC23A2, SLC25A10, SLC25A12, SLC25A18, SLC25A25, SLC25A3, SLC25A45, SLC25A5, SLC25A6, SLC27A5, SLC28A3, SLC29A2, SLC2A1, SLC33A2, SLC35B2, SLC35E3, SLC36A4, SLC47A2, SLC4A11, SLC4A2, SLC6A12, SLC6A6, SLC7A4, SLC7A5, SMARCA1, SMTNL2, SMYD3, SNAI3, SND1, SNRPB, SOWAHA, SPACA6, SPC24, SPDL1, SPG7, SPMIP3, SPMIP4, SPPL2B, SPSB3, SPTSSA, SREBF1, SRF, SSNA1, STAR, STK16, STX10, SULT1A1, SUMO3, SUN2, SV2A, SYT5, TAB1, TAF6L, TALDO1, TARBP1, TASP1, TBC1D10B, TBC1D8, TCEAL3, TCF25, TCF3, TCHH, TCN2, TEDC2, TENT5B, TFEB, TIMM13, TKFC, TKT, TMCC2, TMED1, TMED3, TMEM109, TMEM129, TMEM134, TMEM160, TMEM175, TMEM177, TMEM18, TMEM198, TMEM205, TMEM214, TMEM222, TMEM259, TMEM268, TMEM270, TMEM40, TMEM86A, TMEM9, TNFRSF18, TNNC1, TNPO2, TOB1, TOMM20, TOMM20L, TOP2A, TOR2A, TOR4A, TP53I3, TPD52L1, TRAF4, TRAP1, TRIB2, TRIM29, TRIOBP, TRMT11, TROAP, TRPM3, TSC22D3, TSPO, TTC39A, TTYH3, TUBAL3, TUFT1, TXNRD1, TXNRD2, TXNRD3, UBTD1, UBXN6, UCN2, UGT1A1, UHRF1, ULBP1, UQCRC1, UROD, UVSSA, VASP, VEGFB, VILL, VMA22, VPS18, VPS51, VSTM5, VWCE, VWF, WDR13, WDR45, WDR62, WDR77, WFDC2, WIPI1, WNT9A, WSB1, YIF1B, ZBTB16, ZBTB42, ZC3H12A, ZC4H2, ZDHHC19, ZDHHC8, ZFAND2B, ZFP36L2, ZFYVE28, ZHX3, ZMYM3, ZNF205, ZNF219, ZNF335, ZNF358, ZNF428, ZNF513, ZNF598, ZNF629, ZNF703, ZNF76, ZNF784, ZNF787, ZNF821, ZNF837, ZNRF1, ZSCAN4, ZWINT, ZXDC, ZZEF1

Column: pbio.3001065.s013.xlsx-DEG_Summary-Unnamed_8
Genes (277): ABCA12, ABCA5, ABLIM2, ACADL, ACAT2, ACSL5, ADGRB2, ADK, ADTRP, AKAP17A, AKR7L, ALKBH3, ANKRD65, ANKUB1, ARHGEF39, ARK2C, ARMCX4, ASB9, ASL, ASPG, ASPM, ATAD5, AURKB, B2M, B3GNT2, BCAT1, BIRC5, BLACAT1, BLM, BPIFB1, BPNT2, BTNL8, BUB1B, C15orf62, CAMK2G, CCDC150, CCNB2, CCNE1, CCNH, CCT6B, CD177, CENPO, CEP55, CHMP2B, CHRNA9, CIP2A, CLEC7A, CLIP4, CLYBL, CNGA3, CNTN5, COL9A2, CREBZF, CYB5R4, DCAF16, DDHD2, DELE1, DENND3, DIAPH3, DLGAP5, DRC3, E2F7, ECM2, EDEM1, EFHC2, EMB, EOGT, EPPIN, ERBB4, ERICH6, ERMAP, ERMN, ETS1, EXO1, FADS2, FAM107A, FAM221B, FANCI, FASN, FBXO2, FPGS, FPGT-TNNI3K, FUCA2, GALNT12, GALNT18, GGT6, GHRL, GINS4, GJB5, GK5, GLYCTK, GTSE1, H1-0, HELLS, HIF1A, HIF3A, HJURP, HK1, HLF, HMCN2, HROB, IFT27, IGF2BP3, IGFBP3, IL1R2, IL22RA1, IQGAP3, JAKMIP3, JPH2, KIF14, KIF20A, KIFC3, KLK5, KNL1, LANCL2, LAPTM5, LIPC, LMO2, LMOD1, LRRC36, LRRC39, MAN2B1, MAP2K6, MARCHF7, MCF2L2, MCM4, MCM5, ME1, METTL25, MFSD1, MKI67, MT-CO3, MTFR2, MTNR1A, MVK, MYOT, NAGLU, NCAPG2, NCAPH, NDRG4, NMU, NOL6, NPBWR1, NPEPL1, NRBP2, NRSN2, NSMCE4A, NUDT3, OPLAH, OSGIN1, OXTR, PARP3, PARPBP, PBK, PCBD2, PCED1B, PCSK1N, PDE6A, PDE7B, PDIA5, PDK1, PFKFB2, PGD, PHB2, PHEX, PIF1, PIGL, PIMREG, PLA2G3, PLEKHD1, PMF1, PNPLA3, POLQ, POU2AF3, PRR11, PSMC3, PTPRQ, PTTG1, QARS1, QPRT, RAB26, RABEP2, RASAL3, RASSF4, RBM3, RBM4, REEP2, RFC3, RHBDD2, RND2, RNF126, RPL22L1, RPS6KL1, RRM2, RTKN2, S100A7, SAA2, SACK1E, SAT1, SCART1, SCGB2B2, SCRN2, SFTPD, SLA2, SLAMF7, SLC16A11, SLC18B1, SLC23A2, SLC25A10, SLC25A18, SLC25A45, SLC25A6, SLC27A5, SLC28A3, SLC35B2, SLC35E3, SLC36A4, SLC47A2, SLC6A6, SLC7A5, SNAI3, SNRPB, SNX4, SOWAHA, SPDL1, SPMIP3, SPTSSA, SREBF1, STAR, STN1, SULT1A1, SUMO3, SYT5, TAF6L, TARBP1, TASP1, TBC1D8, TCEAL3, TCERG1, TCN2, TENT5B, TFPI2, TFRC, TMCC2, TMED3, TMEM18, TMEM200A, TMEM268, TMEM270, TMEM40, TMEM86A, TNFAIP2, TNNC1, TOMM20, TOP2A, TP53I3, TRABD2A, TRIB2, TRMT11, TROAP, TRPM3, TSNAX, TXNRD3, UCN2, UGT1A1, UHRF1, UVSSA, VPS4B, VPS51, VSTM5, VWCE, VWF, WIPI1, WSB1, ZDHHC19, ZHX3, ZNF513
